Paper: PMC10731697
Gene lists read by software from the paper's tables and supplementary files (Rummagene). Names were converted to human gene symbols, whatever the organism studied; row order is not kept.

Column: 12985_2023_Article_2265.nxml--Gene_name
Caption: used as the internal reference gene. Primers were designed using Premier 6.0 software (Table **1**)  Primers for real-time PCRCCL20RISG15CD80STAT1IL6FGFR2CD40PRV-gCGAPDH
Genes (8): CD80 CD40 CCL20 STAT1 IL6 ISG15 FGFR2 GAPDH
